Gene lists read by software from the paper's tables and supplementary files (Rummagene). Names were converted to human gene symbols, whatever the organism studied; row order is not kept.

Genes (7): IL10, IL17A, IL18, IL27, IL4, IL6, IRF6
Column: biomolecules-15-00480.nxml-Table_1-Interleukin

Genes (8): CCL3, CCL4, CXCL10, CXCL13, CXCL2, CXCL5, CXCL6, CXCL9
Column: biomolecules-15-00480.nxml-Table_2-Chemokine

Paper: PMC12024840
